Paper: PMC12300835
Gene lists read by software from the paper's tables and supplementary files (Rummagene). Names were converted to human gene symbols, whatever the organism studied; row order is not kept.

Column: molecules-30-02895.nxml-Table_1-Feature
Genes (9): ATP5PF F10 F11 F2 F3 F5 F7 F8 F9
